Paper: PMC7600306
Gene lists read by software from the paper's tables and supplementary files (Rummagene). Names were converted to human gene symbols, whatever the organism studied; row order is not kept.

Column: cancers-12-02926.nxml--miRNA
Caption: the process of autophagy by targeting different genes via multiple binding sites with miRNAs (**Table 1**)  ceRNAs regulate autophagy in cancersmiR-17, miR-19b, miR-20aPTENULK1miR-100-5pATG12PARD3ATG3ATG7ATG5PIK3R/ATG5PTBP1/PKM2/Beclin-1ATG4BHMGB1, ATG9A, and ATG4BSPAG9TGF-αATG7, ULK1DUSP7CCNB1ATG7, Beclin-1ATG13
Genes (12): ATG12, ATG13, ATG3, ATG4B, ATG5, ATG7, CCNB1, DUSP7, PARD3, PTEN, SPAG9, ULK1
